Paper: PMC11831193 (part 3 of 3)
Gene lists read by software from the paper's tables and supplementary files (Rummagene). Names were converted to human gene symbols, whatever the organism studied; row order is not kept.

Column: pnas.2415308122.sd02.xlsx-T4_Higher_in_siKLF5_2142_gene-EnsemblID
Genes (2054): ABCA2, ABCA3, ABCB10, ABCC4, ABCC9, ABCE1, ABHD12, ABHD5, ABI2, ABITRAM, ABL2, ABR, ACAA2, ACO1, ACOX3, ACP2, ACP7, ACSL1, ACSL4, ACTA1, ACTA2, ACTG1, ACTG2, ACTN1, ACVR1, ACVR2B, ADAM12, ADAM17, ADAM19, ADAM23, ADAM9, ADAMTS1, ADAMTS15, ADAMTS5, ADAMTS6, ADAMTS8, ADAMTS9, ADAR, ADCY1, ADCY3, ADD2, ADD3, ADGRA2, ADGRA3, ADGRB2, ADGRE5, ADGRG3, ADGRL1, ADGRL2, ADM, ADM2, ADORA1, ADPGK, ADRA1D, ADRA2A, AGAP2, AGFG1, AGT, AGTRAP, AHCYL1, AIFM2, AK5, AKAP12, AKIRIN1, AKNA, ALDH18A1, ALDH6A1, ALG3, ALG8, ALG9, ALOX5AP, ALX4, AMD1, AMFR, AMPD2, AMPH, ANGPT1, ANGPTL4, ANKEF1, ANKRD28, ANKRD52, ANKRD6, ANO10, ANO6, ANOS1, ANTXR1, ANTXR2, ANXA5, ANXA6, AOX1, AP1M1, AP1S2, AP2A2, AP3B2, AP3D1, APBA1, APBB1, APC2, APLP1, APLP2, APMAP, APOE, APP, AR, AREL1, ARF4, ARG2, ARHGAP18, ARHGAP31, ARHGAP5, ARHGEF6, ARID1B, ARID5B, ARL10, ARL5B, ARMC9, ARMCX3, ARMCX5, ARMCX6, ARNT2, ARRB1, ARSB, ARSD, ARSG, ARSI, ARSJ, ARSK, ASAP1, ASIC1, ASMTL, ASNSD1, ASPH, ASPHD1, ASPNAT, ATF6, ATG7, ATM, ATOH8, ATP10D, ATP11A, ATP11C, ATP13A2, ATP13A3, ATP1B1, ATP2A3, ATP2B1, ATP2C1, ATP6AP1, ATP6V1B2, ATP8A2, ATP8B2, ATP9A, ATRIP, ATXN10, AVL9, AZI2, B3GALNT1, B3GALT6, B3GAT1, B3GAT3, B3GLCT, B3GNT5, B3GNT9, B4GALNT1, B4GALNT4, B4GALT1, B4GALT2, B4GALT3, B4GALT5, B4GALT6, B4GALT7, B4GAT1, BAALC, BABAM2, BACE1, BACE2, BACH2, BARX1, BASP1, BATF3, BAZ1A, BBX, BCAP31, BCAR1, BCAR3, BCAT1, BCAT2, BCOR, BCORL1, BDNF, BEND6, BICC1, BICD1, BID, BLOC1S6, BMP2K, BMP8B, BMPER, BMPR2, BNC2, BNIP3L, BPGM, BPIFA1, BPNT2, BRPF3, BRSK2, BSN, BTD, BTN2A1, BTN3A1, BZW2, C10orf90, C11orf24, C14orf132, C1GALT1C1, C1QL4, C1QTNF1, C1QTNF6, C1R, C1S, C5orf15, C6orf120, C6orf89, C8orf33, CA11, CA12, CA2, CA5B, CABLES1, CACHD1, CACNA1G, CACNA1H, CACNA1I, CADPS2, CALD1, CALHM5, CALR, CALU, CAMK2N2, CAMKV, CANT1, CANX, CAP2, CAPN2, CASP14, CAT, CBARP, CBL, CBS, CBX6, CCDC102A, CCDC149, CCDC40, CCDC50, CCDC71L, CCDC92, CCDC92B, CCL20, CCN1, CCN2, CCNE2, CCNG1, CCNJ, CCNJL, CCNY, CD274, CD276, CD320, CD38, CD44, CD47, CD59, CD81, CD83, CD99, CD99L2, CDC42EP3, CDC50A, CDC50B, CDCP1, CDH11, CDH2, CDH3, CDH6, CDK17, CDK20, CDK8, CDKN1B, CDS2, CEBPB, CEBPD, CELSR3, CEMIP, CEMIP2, CENPV, CEP170, CERK, CERS2, CFAP20, CFL2, CHD3, CHD5, CHDH, CHGB, CHI3L1, CHMP6, CHPF, CHPF2, CHPT1, CHRM4, CHRNB2, CHST10, CHST12, CHST14, CHST2, CHST7, CHSY1, CIITA, CILP2, CITED2, CKAP4, CLCC1, CLCN4, CLDN1, CLDN11, CLIP2, CLMP, CLSTN1, CLSTN2, CLTC, CMTM3, CMTM8, CNDP2, CNIH3, CNN2, CNN3, CNRIP1, CNST, CNTNAP1, CNTNAP3, COCH, COG6, COL12A1, COL13A1, COL15A1, COL18A1, COL1A1, COL22A1, COL27A1, COL4A1, COL4A2, COL4A5, COL5A1, COL5A3, COL6A2, COL8A1, COL8A2, COL9A2, COLGALT1, COLGALT2, COPA, COPB1, COPG1, CORO2B, CP, CPA4, CPD, CPE, CPQ, CPS1, CPT1C, CRADD, CREB3, CREB3L1, CREB3L2, CREBL2, CREG1, CRELD2, CREM, CRIM1, CRISPLD1, CRISPLD2, CRTAP, CRTC3, CRY1, CSF1, CSGALNACT1, CSGALNACT2, CSRP1, CTHRC1, CTNNB1, CTSB, CTSF, CTSL, CTSO, CTSZ, CTXN1, CUL4B, CUL7, CUTA, CWH43, CXADR, CXCL1, CXCL11, CXCL12, CXCL2, CXCL3, CXCL5, CXCL6, CXCL8, CYB561, CYB561A3, CYFIP1, CYGB, CYLD, CYP19A1, CYP1A1, CYP1B1, CYP24A1, CYP27B1, CYP2U1, CYP4V2, CYP4X1, CYTH4, DAB2, DAD1, DAP, DAPK3, DAW1, DBN1, DBNDD1, DCAF4, DCAF5, DCBLD1, DCBLD2, DCLK1, DCP2, DDAH1, DDO, DDX24, DEGS1, DENND11, DENND2A, DENND5A, DENND5B, DEPP1, DERL2, DGCR2, DHCR24, DHCR7, DHDDS, DHRS3, DHRS7, DHRSX, DHX32, DICER1, DIO2, DIP2C, DIPK1A, DIRAS1, DIS3, DISP2, DKK3, DLG4, DMBT1, DMD, DMXL2, DNAAF9, DNAH5, DNAJB11, DNAJB6, DNAJB9, DNAJC1, DNAJC10, DNAJC18, DNAJC22, DNAJC25, DNAJC3, DNALI1, DNER, DNM1, DNMT3A, DOCK4, DOK1, DPY19L1, DPY19L4, DPYD, DPYSL5, DRAM1, DRAXIN, DRD2, DSE, DSEL, DTWD1, DTX1, DUSP10, DUSP16, DUSP2, DYNLL2, DYSF, DZIP1, DZIP1L, E2F3, EBF1, EBF2, ECE1, EDEM1, EDEM2, EDEM3, EDNRA, EEF1A2, EFEMP1, EFNA5, EFNB2, EFS, EGFR, EGR1, EGR4, EIF2AK3, EIF2AK4, EIF4EBP2, EIF5A2, ELL2, ELOVL6, ELP2, EMB, EMC1, EMC10, EMILIN2, EMILIN3, EMP2, EMP3, ENDOD1, ENG, ENOX1, ENTPD3, ENTPD6, ENTPD7, ENTREP3, EOGT, EPB41, EPDR1, EPGN, EPHB2, EPHX4, EPRS1, ERCC2, EREG, ERFE, ERG, ERG28, ERGIC1, ERGIC2, ERICH5, ERLEC1, ERLIN1, ERLIN2, ERN1, ERO1A, ERO1B, ERRFI1, ERVMER34-1, ESYT1, ETNK1, ETNK2, ETS1, ETV6, EVA1A, EVC, EXD2, EXOC5, EXT1, EXT2, EXTL2, F2R, F2RL1, F2RL3, FADS1, FADS2, FAH, FAM114A1, FAM13A, FAM167A, FAM171A1, FAM171A2, FAM174B, FAM20C, FAM216A, FAM222B, FAM234A, FAM234B, FAM3C, FAM43A, FAM89A, FAM8A1, FARP1, FAXC, FBLL1, FBN1, FBN2, FBXL7, FBXO10, FBXO21, FBXO32, FBXW5, FCHSD2, FECH, FERMT2, FEZ1, FGF2, FGF5, FGFR1, FGFR4, FGFRL1, FGG, FGGY, FHL1, FHL3, FHOD3, FIBCD1, FKBP11, FKBP14, FKBP7, FKRP, FKTN, FLNA, FLOT1, FMNL1, FMNL3, FMO5, FN1, FNBP1L, FNDC3A, FNDC3B, FOCAD, FOXA2, FOXC1, FOXD1, FOXL1, FOXL2, FOXL2NB, FOXN3, FOXO1, FOXO3B, FOXP4, FOXRED2, FRMD4A, FRMD6, FSD1, FSTL1, FTL, FUCA1, FUCA2, FURIN, FUT4, FUT8, FXYD5, FYCO1, FYN, FZD2, FZD4, FZD8, FZD9, G0S2, G3BP2, G6PC3, GABBR2, GABRB3, GALC, GALK1, GALNT1, GALNT10, GALNT13, GALNT14, GALNT18, GALNT2, GALNT7, GALNT9, GAMT, GAPDH, GAREM2, GARS1, GAS1, GAS6, GBA1, GBP1, GBP4, GCNT4, GDAP2, GDF15, GEM, GFPT2, GGT5, GINM1, GIPC3, GJA1, GJB2, GJC1, GK, GLDN, GLIPR1, GLIPR2, GLIS1, GLIS3, GLMP, GLO1, GLT8D2, GLUD2, GNA12, GNA13, GNG4, GNPTAB, GNS, GOLIM4, GOLM1, GOSR2, GPAM, GPAT4, GPC3, GPC4, GPC6, GPM6B, GPR107, GPR137C, GPR141, GPR157, GPR176, GPR180, GPR27, GPR3, GPR37, GPRASP2, GPRIN1, GPSM1, GPSM3, GPT2, GPX7, GPX8, GRAMD1B, GRB10, GREM1, GRINA, GSTM3, GSTO1, GUCY1A2, GULP1, GXYLT1, GXYLT2, GYG1, GYG2, GZF1, H6PD, HACD1, HACD3, HADH, HAS2, HBP1, HDGFL3, HDLBP, HEG1, HEPHL1, HERPUD1, HES4, HES7, HEXB, HEY1, HGH1, HGSNAT, HHIPL1, HIP1, HIPK2, HIVEP3, HLA-B, HLA-DPB1, HLA-DRA, HLX, HMGA2, HMGB3, HMOX1, HOXA11, HOXB13, HP, HPCAL1, HPCAL4, HPN, HPS3, HS1BP3, HS2ST1, HS3ST3B1, HS6ST2, HSD11B1, HSD17B2, HSD17B4, HSP90AB1, HSP90B1, HSPA13, HSPA5, HSPA8, HSPG2, HTATIP2, HTR3A, HTR6, HTR7, HTRA1, HYAL2, HYCC1, HYOU1, ICAM1, ICMT, ID3, IDH2, IER3, IFI44L, IFIT5, IFITM2, IFITM3, IFNAR1, IFNGR1, IFNGR2, IFT122, IFT52, IGF1R, IGF2, IGF2BP2, IGF2R, IGFBP4, IGFBP5, IGFBP7, IKBIP, IL11, IL12RB2, IL13RA1, IL15RA, IL17RD, IL18R1, IL1B, IL1R1, IL24, IL27RA, IL32, IL33, IL33R, IL6, IL6ST, IL7R, INHBA, INPPL1, INTS1, IPMK, IQGAP1, IQSEC1, IRAK3, IRS2, ISM2, ITFG1, ITGA1, ITGA2, ITGA4, ITGA5, ITGAV, ITGB1, ITGB3, ITGB5, ITGB6, ITPKB, ITPR1, ITPRIP, ITPRIPL2, IVNS1ABP, JAG1, JAK1, JAKMIP3, JAM3, JAZF1, JPH2, JPT2, KAT2B, KATNAL1, KCNC3, KCNF1, KCNG2, KCNG3, KCNJ12, KCNJ15, KCNJ8, KCNK12, KCNK13, KCNK15, KCNK3, KCNMA1, KCTD17, KCTD2, KCTD20, KDELR1, KDELR2, KDELR3, KDM2B, KDM6A, KHSRP, KIAA0319L, KIAA1549, KIAA1549L, KIDINS220, KIF1B, KIF26A, KIF3B, KIF5A, KIF5C, KIFC3, KIRREL1, KIT, KLF15, KLF6, KLHL15, KLHL24, KLHL42, KLHL5, KMT2A, KRCC1, KRT34, KRT75, KRT81, KRT86, KRTAP2-3, KSR1, KYAT3, KYNU, L3HYPDH, LACTB, LAMA1, LAMA4, LAMB1, LAMC3, LAMP2, LAMP3, LAPTM4B, LARGE1, LATS2, LBR, LCP1, LEMD2, LEPROT, LGMN, LGR4, LIF, LIFR, LIMCH1, LIMD2, LIMS1, LIN28B, LIPA, LIX1L, LMAN1, LMAN2L, LMBR1L, LMF2, LNPEP, LNPK, LNX2, LOC102724560, LONP1, LONRF1, LOX, LOXL2, LPAR1, LPCAT1, LPIN1, LPP, LPXN, LRFN1, LRFN3, LRIG1, LRP10, LRP3, LRP4, LRP5, LRP6, LRRC3, LRRC41, LRRK1, LRRN2, LTBP1, LTBP2, LTBP3, LTBR, LUZP1, LYPD1, LYRM1, M6PR, MAGED1, MAGED2, MAGEH1, MAGT1, MALL, MAML3, MAMLD1, MAN1B1, MAN2A1, MANEAL, MAP1B, MAP1LC3B, MAP1S, MAP2, MAP3K1, MAP3K10, MAP3K12, MAP3K3, MAP3K4, MAP7D3, MAPK4, MAPK7, MAPK8IP2, MAPKAPK2, MARCKS, MARVELD1, MASTL, MBD4, MBOAT7, MBTPS1, MBTPS2, MCAM, MCCC1, MCF2L2, MCFD2, MCL1, MCM4, MCM6, MCTP1, MDK, MEGF8, MEGF9, MEIS3, MESD, MEST, METTL9, MEX3A, MEX3D, MFAP2, MFAP3, MFF, MFGE8, MFSD1, MFSD12, MGAT1, MGAT4B, MGAT5, MGAT5B, MIA3, MICAL2, MICB, MID2, MIER2, MIMS2, MLEC, MLH1, MLLT11, MMD, MME, MMP1, MMP10, MMP11, MMP13, MMP14, MMP15, MMP17, MMP2, MMP24, MMP3, MMP9, MOB4, MOV10, MPDZ, MPG, MPHOSPH10, MPST, MRAS, MRC2, MRGPRX3, MSH2, MSL1, MSN, MSRB1, MSRB2, MSRB3, MT1E, MT1M, MT2A, MTARC1, MTDH, MTMR2, MTMR4, MXD4, MYADM, MYBL2, MYH10, MYH9, MYL12A, MYL9, MYLK, MYPN, MYRF, N4BP2, NAAA, NABP1, NAGLU, NAMPT, NAP1L5, NBPF9, NCK2, NCKAP5L, NCOR2, NCSTN, NDST1, NECTIN3, NEDD4, NEDD9, NEFH, NEK6, NEK9, NEO1, NES, NETO2, NEXN, NF2, NFATC1, NFE2L3, NFIL3, NFKBIA, NFKBIE, NFKBIZ, NHSL2, NICOL1, NINJ1, NINL, NIPA1, NIPA2, NIPSNAP3A, NKAIN1, NLGN2, NLN, NMD3, NME7, NNMT, NOL4L, NOMO1, NOMO3, NOTCH2, NOVA1, NOVA2, NPC1, NPDC1, NPR2, NPR3, NPTX2, NPTXR, NPW, NQO1, NR2F1, NRCAM, NRGN, NRN1, NRP1, NRROS, NRSN2, NSG1, NT5DC2, NT5E, NTN1, NTN4, NTNG1, NUCB2, NUDT10, NUDT16L1, NUP210, NUS1, NXPE3, NXPH2, OAF, OBSL1, ODC1, OGFOD3, OGFRL1, OLFM1, OLFM2, ONECUT2, OPN3, OPRD1, ORAI1, ORAI2, ORC1, OSBP, OSBPL9, OSMR, OSTC, OSTM1, OTULINL, OXCT1, P2RX4, P2RX5, P3H1, P3H3, P3H4, P4HA1, P4HA2, P4HA3, P4HB, PACC1, PACS1, PACSIN2, PALD1, PALLD, PALM2AKAP2, PAM, PANK1, PANX1, PANX2, PAPLN, PAPPA, PARD3, PARP1, PARP14, PARP4, PARP8, PARVA, PARVB, PBLD, PBX1, PBX3, PBXIP1, PCBP4, PCDH18, PCDH7, PCDHA11, PCDHB2, PCDHB5, PCGF2, PCNX1, PCNX3, PCNX4, PCOLCE2, PCSK1, PCYOX1, PCYOX1L, PDCD1LG2, PDE10A, PDE3A, PDE4A, PDE4B, PDE4D, PDE7A, PDE8A, PDGFB, PDGFC, PDGFRA, PDGFRB, PDGFRL, PDIA3, PDIA4, PDIA5, PDIA6, PDK4, PDLIM3, PDLIM7, PDP1, PDZD4, PDZRN3, PEA15, PES1, PEX12, PF4, PF4V1, PFKFB3, PFKFB4, PGAP6, PGBD5, PGF, PGGHG, PGLS, PGM1, PGM2L1, PGM3, PGRMC1, PGRMC2, PHC2, PHF10, PHF20L1, PHF21A, PHGDH, PHLDA2, PHTF1, PHTF2, PHYH, PI4K2B, PI4KA, PID1, PIEZO1, PIGG, PIGH, PIGS, PIK3CD, PIP4K2B, PIP4P2, PITPNM2, PJA2, PKD2, PKDCC, PKIA, PKIG, PKN1, PLA2G15, PLA2G4A, PLAGL2, PLAU, PLAUR, PLCG1, PLEK2, PLEKHG2, PLEKHG4B, PLEKHO1, PLOD1, PLOD2, PLOD3, PLP2, PLPP2, PLPP3, PLPP4, PLPP5, PLPPR2, PLTP, PLXDC2, PLXND1, PMEPA1, PML, PMP22, PNPLA3, PNRC1, PNRC2, PODXL2, POFUT1, POFUT2, POGLUT2, POGLUT3, POLD2, POLR3A, POMGNT2, POMK, POMT1, POMT2, PON2, POPDC1, POPDC3, POU2F2, POU6F1, PPFIA3, PPFIA4, PPFIBP1, PPM1E, PPM1M, PPP1R3B, PPP2R1B, PRAME, PRCP, PRDX4, PREP, PREX1, PRKACB, PRKAR1A, PRKAR1B, PRKCH, PRKD1, PRKD3, PRNP, PRPF19, PRR16, PRR5L, PRR7, PRRC1, PRRT3, PRSS23, PRUNE2, PSD3, PSKH1, PSMB8, PSMB9, PTBP2, PTDSS1, PTDSS2, PTGFR, PTGFRN, PTGS2, PTK7, PTPRA, PTPRF, PTPRJ, PTPRK, PTPRM, PTPRS, PTTG1IP, PTX3, PVR, PWWP2A, PXDN, PXK, PYCR1, PYGL, PYGO1, QPCT, QPCTL, QSOX2, RAB15, RAB27A, RAB3B, RAB3GAP1, RAB42, RAB8B, RAD51D, RAI14, RAP2A, RAPGEF1, RASA2, RASA3, RASD1, RASGRF2, RASL10B, RASL11A, RASSF3, RASSF8, RAVER2, RBM10, RBMS1, RBPJ, RBPMS2, RCAN1, RCBTB1, RCN1, RCN2, RECK, REEP5, RELB, REPS2, RERE, RET, RFC2, RFK, RFLNB, RFT1, RFTN1, RFX7, RGL1, RGS2, RGS4, RHBDD2, RHBDF2, RHOB, RHOBTB1, RHOH, RHOQ, RIMS2, RIMS4, RIN3, RMI2, RNASEH2C, RND1, RND3, RNF130, RNF145, RNF149, RNF20, RNF216, RO60, ROR2, RPIA, RPN1, RPN2, RPS6KC1, RRAGA, RRM2, RSAD1, RSPO4, RTL10, RTL5, RTL6, RTL8C, RTN2, RTN4, RTN4R, RTN4RL2, RUBCNL, RUNX2, RUSC2, S1PR2, S1PR3, SAA2, SACK1F, SACS, SALL2, SAMSN1, SARAF, SAT1, SATB2, SCAMP1, SCAMP4, SCAP, SCARB1, SCARB2, SCARF2, SCD5, SCFD2, SCG2, SCG5, SCMH1, SCN9A, SDC2, SDC3, SDF2L1, SDF4, SEC11A, SEC14L1, SEC22B, SEC22C, SEC23A, SEC23IP, SEC24A, SEC24D, SEC31A, SEC61A1, SEC62, SECISBP2L, SECTM1, SEL1L, SEL1L3, SELENON, SELENOP, SEMA4F, SEMA5B, SEMA6A, SEMA6B, SEMA7A, SEPTIN10, SEPTIN11, SEPTIN3, SEPTIN5, SEPTIN6, SEPTIN8, SERINC1, SERP1, SERPINA1, SERPINE1, SERPINE2, SERPINH1, SESN1, SESN3, SEZ6L2, SFRP1, SFXN1, SGCB, SGCE, SGMS1, SGSH, SGTB, SH2B3, SH3GL3, SH3KBP1, SH3PXD2B, SHC4, SHISA2, SHISA3, SHISA5, SHISAL1, SHOX2, SHROOM1, SIGMAR1, SIK2, SIL1, SIM2, SIPA1L1, SIPA1L2, SIRPA, SIRPB1, SIX1, SIX4, SKI, SLAIN2, SLC10A3, SLC10A4, SLC11A2, SLC12A7, SLC12A8, SLC13A5, SLC15A4, SLC16A2, SLC19A1, SLC19A2, SLC1A1, SLC1A3, SLC1A4, SLC1A6, SLC22A17, SLC22A4, SLC25A22, SLC25A29, SLC25A37, SLC26A2, SLC29A1, SLC29A4, SLC2A10, SLC2A13, SLC2A6, SLC2A9, SLC30A5, SLC30A7, SLC30A9, SLC31A1, SLC35B1, SLC35B2, SLC35D1, SLC35E1, SLC35F2, SLC35F3, SLC35F5, SLC35F6, SLC35G2, SLC36A4, SLC37A3, SLC38A10, SLC38A12, SLC38A2, SLC38A6, SLC38A7, SLC39A13, SLC39A14, SLC39A3, SLC39A6, SLC39A7, SLC41A1, SLC41A2, SLC43A1, SLC43A2, SLC43A3, SLC44A1, SLC45A3, SLC47A1, SLC49A4, SLC52A2, SLC5A6, SLC66A1, SLC66A2, SLC6A17, SLC6A8, SLC71A2, SLC7A1, SLC7A2, SLC7A8, SLC9A7, SLC9D1, SLCO2A1, SLFN5, SMARCD3, SMCO4, SMG5, SMIM19, SMO, SMOC1, SMOX, SMPD1, SMPDL3B, SMYD3, SNAI1, SNAP25, SNCA, SND1, SNX7, SOAT1, SOCS2, SOCS3, SOX4, SP110, SP140, SPARC, SPART, SPATA20, SPATC1L, SPCS3, SPHK1, SPINT1, SPOCD1, SPOCK1, SPRED1, SPRY4, SPTBN4, SPX, SQSTM1, SRCIN1, SRD5A3, SRGN, SRPRA, SRPRB, SRPX, SRPX2, SSR1, SSR2, SSR3, SSR4, ST3GAL1, ST3GAL2, ST3GAL5, ST6GAL1, STAC2, STAG2, STAT5A, STC1, STC2, STEAP1, STEAP2, STEAP3, STK25, STK32A, STK38L, STMN1, STMN3, STRADB, STT3A, STT3B, STX2, STX5, STXBP5, STYX, SUCO, SULF2, SUN2, SUPT3H, SURF4, SUSD1, SUSD5, SVEP1, SYDE1, SYNGR2, SYNPO, SYT14, SYVN1, TAF1B, TAF3, TAF9, TANC2, TANK, TAPBP, TBC1D1, TBC1D16, TBC1D17, TBCCD1, TBCD, TBL1X, TBX2, TBX3, TCEAL8, TCIM, TCTN3, TDP1, TEAD2, TENM2, TENM4, TENT5A, TET1, TEX15, TEX261, TFDP2, TFPI, TGFB1, TGFB1I1, TGFB2, TGFB3, TGFBI, TGFBR1, TGFBR2, TGIF2, TGM2, TGOLN2, THBD, THBS1, THEMIS2, THNSL2, THOC5, THSD4, TIMP4, TIPE3, TIRAP, TLCD3A, TLCD3B, TLCD5, TLL1, TLN1, TLR4, TM2D2, TM2D3, TM9SF1, TM9SF2, TM9SF4, TMBIM6, TMCO1, TMED1, TMED5, TMED7, TMED8, TMEM106C, TMEM109, TMEM121, TMEM123, TMEM131, TMEM131L, TMEM132A, TMEM151A, TMEM156, TMEM158, TMEM175, TMEM179, TMEM179B, TMEM181, TMEM185A, TMEM185B, TMEM187, TMEM192, TMEM200A, TMEM201, TMEM214, TMEM222, TMEM237, TMEM245, TMEM248, TMEM25, TMEM26, TMEM260, TMEM263, TMEM38A, TMEM39A, TMEM39B, TMEM44, TMEM45A, TMEM62, TMEM65, TMEM67, TMEM87B, TMEM9, TMEM97, TMEM98, TMOD2, TMSB4X, TMT1B, TMTC1, TMTC3, TMUB1, TMX1, TMX3, TMX4, TNC, TNFAIP3, TNFRSF10B, TNFRSF10D, TNFRSF11B, TNFRSF14, TNFRSF18, TNFRSF1A, TNFRSF1B, TNFRSF21, TNIK, TNPO1, TNS2, TOP1, TOP2B, TOR1A, TOR1AIP1, TOR1B, TOX2, TP53BP1, TP53BP2, TPBGL, TPCN1, TPM1, TPM2, TPST1, TPST2, TRABD2A, TRAF1, TRAM1, TRAM2, TREM1, TRIB1, TRIB2, TRIB3, TRIM24, TRIM27, TRIM67, TRIM8, TRIM9, TRIO, TRPC1, TRPC4AP, TRPS1, TSHZ3, TSKU, TSLIG3A, TSPAN13, TSPAN15, TSPAN5, TSPAN6, TSPAN9, TTC13, TTC14, TTC3, TTC38, TTC7B, TTL, TTLL7, TTPA, TTYH3, TUB, TUBA1A, TUBA1B, TUBB, TUBB2A, TUBB2B, TUBB6, TUNAR, TUSC3, TUT4, TXNDC11, TXNDC15, TXNDC5, TXNRD1, TXNRD2, TYRO3, UAP1L1, UBE2J1, UBE2L6, UBE4A, UBE4B, UBFD1, UCHL1, UFL1, UGGT1, ULBP2, ULBP3, UNC13A, UNKL, USB1, USP13, USP22, USP36, USP48, USP53, USP9Y, UXS1, VASH1, VASH2, VASN, VCL, VEGFA, VEGFC, VGF, VIM, VLDLR, VMA21, VOPP1, VPS26C, VPS35L, VSIG1, VWA1, WASHC5, WDR1, WDR13, WDR81, WFS1, WIF1, WIPF1, WIPI1, WNK3, WNT10B, WNT11, WNT5B, WSCD1, WTIP, WWC2, WWTR1, XBP1, XPR1, XXYLT1, XYLT2, YEATS2, YIF1A, YIPF2, YIPF3, YIPF5, ZBED1, ZBTB38, ZC3H12A, ZC3H3, ZC4H2, ZCCHC14, ZCCHC2, ZCCHC24, ZDHHC24, ZEB1, ZEB2, ZFP36L1, ZFP41, ZFP90, ZFTA, ZHX3, ZIC2, ZKSCAN1, ZMAT4, ZMYM3, ZNF124, ZNF180, ZNF22, ZNF239, ZNF250, ZNF253, ZNF260, ZNF267, ZNF275, ZNF281, ZNF286A, ZNF287, ZNF319, ZNF324, ZNF329, ZNF358, ZNF41, ZNF425, ZNF469, ZNF473, ZNF512, ZNF512B, ZNF516, ZNF585B, ZNF614, ZNF644, ZNF688, ZNF697, ZNF70, ZNF704, ZNF710, ZNF738, ZNF74, ZNF829, ZNF853, ZNF880, ZNF892, ZNF91, ZNF93, ZSCAN30, ZSWIM5, ZXDB, ZZEF1
